Source: Rummagene, which extracts columns of genes from supplementary tables. Genes are given as human symbols even where the study used another organism, and not in the table's order.

Genes (2151): AAAS, AANAT, AARS1, ABAT, ABCC1, ABCC8, ABCD1, ABCG1, ABHD17B, ABHD2, ABHD6, ABITRAM, ABL1, ABT1, ACACB, ACE, ACE2, ACP2, ACSL1, ACSL3, ACSL4, ACSL5, ACSM4, ACSM5, ACTB, ACTR1A, ACVR1, ACVR1C, ACVRL1, ADAM10, ADAM17, ADAM8, ADAM9, ADAMTS13, ADAMTS16, ADAMTS18, ADAP1, ADARB1, ADCY2, ADCY5, ADCY6, ADCY7, ADCY8, ADD2, ADGRA2, ADGRB3, ADH4, ADH6, ADHFE1, ADIPOQ, ADM, ADNP, ADORA1, ADORA2B, ADRA1A, ADRA1B, ADRA2A, ADRA2B, ADRM1, AFG3L2, AGFG1, AGO4, AGPAT2, AGR2, AGT, AGTR1, AGTR2, AHCYL1, AHI1, AHSG, AICDA, AK7, AKR1C1, AKT1, ALAD, ALDH1A2, ALDH3A2, ALDH3B1, ALDH7A1, ALG11, ALMS1, ALOX15, ALOXE3, ALX3, AMH, AMHR2, AMIGO3, AMN, AMOTL1, AMPD3, AMTN, ANAPC10, ANAPC5, ANGPT1, ANGPTL3, ANK2, ANK3, ANKRD2, ANKRD28, ANO6, ANXA1, ANXA2, AP1G1, AP2B1, AP2M1, AP3D1, AP3S2, AP4S1, APEX1, APLNR, APOA1, APOA2, APOA5, APOB, APOBEC3B, APOBEC3F, APOC1, APOC4, APOD, APOE, APP, AQP4, AQP5, AQP7, AR, ARF1, ARF4, ARF5, ARFGAP3, ARFGEF1, ARG1, ARHGAP6, ARHGDIG, ARHGEF15, ARHGEF2, ARID1A, ARIH1, ARIH2, ARL2BP, ARL4A, ARMS2, ARRB2, ARRDC4, ASB9, ASH1L, ASIP, ASL, ASS1, ASXL1, ASZ1, ATE1, ATF5, ATG13, ATM, ATP1A2, ATP1B1, ATP1B2, ATP4B, ATP5F1A, ATP5F1C, ATP5F1D, ATP5ME, ATP5PD, ATP5PF, ATP6AP1, ATP6V0D1, ATP6V1B1, ATP6V1B2, ATP6V1E2, ATP7A, ATP8B3, ATR, AUTS2, AVP, AVPR1A, AXIN1, AXIN2, AZU1, B2M, B4GALNT1, B4GALT6, B9D1, BABAM2, BACE1, BAD, BAIAP2, BAK1, BAMBI, BAX, BBS4, BBS7, BCAS2, BCL2, BCL2L1, BCL6, BCR, BDKRB1, BECN1, BECN2, BHLHA15, BID, BLM, BMAL1, BMP10, BMP2, BMP4, BMP5, BMP7, BMPR1A, BMPR1B, BMPR2, BNIP3, BOD1L1, BPNT1, BRAF, BRAT1, BRCA2, BRF1, BRIX1, BST1, BTBD7, BTBD9, BTN2A2, BTN3A2, BTRC, C12orf57, C1GALT1, C1QL4, C1QTNF1, C1QTNF12, C1QTNF3, C1RL, C2CD2L, C3, C3AR1, C5, C7, CA4, CABP4, CACNA1D, CACNA1H, CACNA1I, CACNB2, CACNB3, CACNG3, CACNG4, CALB1, CALCR, CALM1, CALM3, CAMK2D, CAMK4, CAMKK2, CAMSAP3, CAPN10, CAPN3, CAPN7, CAPRIN1, CARD11, CARD16, CARM1, CARMIL1, CASC3, CASP8, CASQ2, CATSPER1, CATSPER2, CAV1, CAV2, CAV3, CAVIN3, CBFA2T3, CBY1, CCAR2, CCDC22, CCK, CCL11, CCL19, CCL21, CCL28, CCL5, CCN2, CCN3, CCNB1, CCNB1IP1, CCND3, CCR2, CCR6, CCR7, CCR9, CCT2, CCT7, CD151, CD160, CD1D, CD22, CD274, CD28, CD300A, CD36, CD3D, CD40, CD44, CD74, CD83, CD84, CD96, CDA, CDC14A, CDC42, CDC42EP1, CDC42EP3, CDC42EP4, CDC45, CDK1, CDK4, CDK5, CDK5RAP2, CDK6, CDK8, CDK9, CDKL3, CDKN1B, CDKN1C, CDKN2A, CDKN2B, CDKN2C, CDKN2D, CDSN, CDT1, CDX2, CDY2B, CEACAM1, CEBPA, CEBPG, CENPC, CENPE, CENPF, CENPK, CEP97, CETP, CFAP157, CFAP46, CFL1, CFL2, CFLAR, CFTR, CGA, CGB3, CHAT, CHCHD6, CHD1, CHEK2, CHERP, CHMP1A, CHMP2A, CHMP2B, CHMP4A, CHMP6, CHN1, CHP1, CHRM1, CHRM2, CHRNA3, CHRNA4, CHRNA5, CHRNA7, CHRNB1, CHRNB2, CHST14, CHST4, CHSY1, CHSY3, CHUK, CIB1, CIC, CLASP1, CLASP2, CLCNKA, CLCNKB, CLDN1, CLDN3, CLDN5, CLDN7, CLEC16A, CLEC4D, CLIC1, CLN3, CLN5, CLN6, CLSTN3, CLU, CMPK2, CNKSR3, CNNM4, CNOT1, CNR1, CNR2, CNTF, CNTROB, COCH, COL13A1, COL14A1, COL1A2, COL3A1, COL4A2, COL4A3, COL5A2, COL8A2, COMT, COPS8, COPS9, CORO1A, COX14, COX15, COX18, COX7C, COX8A, CPEB2, CPM, CPNE4, CPNE6, CPNE7, CPS1, CPSF6, CPT1B, CR1, CR2, CRABP2, CRACR2A, CRB2, CREB1, CREBBP, CREBRF, CRH, CRHBP, CRHR1, CRIP1, CRK, CRKL, CRMP1, CRTAM, CRTC2, CRY2, CRYBA4, CRYZ, CSF1R, CSF2, CSF3, CSK, CSN3, CSNK1A1, CSNK1D, CSNK2A2, CSPG4, CSPG5, CSRNP1, CST11, CT45A2, CTBP2, CTC1, CTCFL, CTDSPL, CTLA4, CTNNA2, CTNNB1, CTNND2, CTPS2, CTRB2, CTSC, CTSK, CTSS, CTSV, CTU2, CUEDC2, CUL3, CUX2, CWC27, CX3CR1, CXADR, CXCL13, CXCL2, CXCL3, CXCR1, CYB5D2, CYB5R3, CYBA, CYBB, CYFIP1, CYFIP2, CYP19A1, CYP1A2, CYP26A1, CYP26B1, CYP2C18, CYP2C8, CYP2C9, CYP2E1, CYP3A4, CYP3A5, CYP46A1, CYP4F12, CYP7B1, CYSLTR1, CYTL1, DAAM1, DAB2, DAB2IP, DACT3, DAG1, DAGLB, DAPK3, DAXX, DBI, DCHS1, DCN, DCTN1, DDAH1, DDB2, DDIT3, DDIT4, DDR2, DDX11, DDX18, DDX3X, DDX5, DEFA1, DEFB104A, DEFB114, DEFB118, DENND1B, DERL1, DERL2, DGAT1, DHCR24, DHFR, DHODH, DHX36, DHX9, DIO3, DKK3, DKKL1, DLC1, DLD, DLG1, DLG3, DLK2, DLL1, DLL4, DLST, DLX1, DLX2, DLX5, DMAC2L, DMAP1, DMC1, DMPK, DMTN, DNA2, DNAAF11, DNAAF6, DNAJB1, DNAJB12, DNAJC15, DNAJC2, DNAJC24, DNAJC3, DND1, DNM2, DNMT3B, DOCK3, DOCK5, DOCK8, DONSON, DOP1A, DPEP1, DPH3, DPM2, DR1, DRAP1, DRAXIN, DRD1, DRD2, DRD3, DRD4, DROSHA, DSCAM, DSG3, DSG4, DSTN, DTL, DTNBP1, DTX3L, DUOX2, DUSP1, DUSP10, DUSP3, DVL1, E2F2, E2F7, EBI3, EBNA1BP2, ECD, ECH1, ECT2, EDC3, EDN1, EDN2, EDN3, EDNRA, EDNRB, EFCAB7, EFEMP1, EFNA1, EFNA5, EFNB3, EFR3B, EGF, EGFR, EGLN1, EGR1, EGR2, EHD2, EHD3, EID1, EIF2AK2, EIF2AK3, EIF2AK4, EIF2B1, EIF2S1, EIF4E, EIF4EBP1, ELF1, ELOA2, EMC10, EME1, EME2, EMG1, EMILIN1, ENDOG, ENG, ENHO, ENPP1, EP300, EPAS1, EPHA2, EPHA4, EPHA5, EPHA8, EPHB1, EPHB2, EPHX2, EPO, ERBB4, ERCC6, ERI3, ERN1, ERN2, ESCO2, ESR1, ESRRB, ETFDH, ETFRF1, ETV2, EXOC4, EXOC8, EXOG, EXOSC3, EXT1, EXTL1, EYA1, EYS, EZH1, EZH2, EZR, F11R, F2, F2R, F2RL1, F2RL3, F3, F7, F8, FA2H, FABP5, FADD, FAIM2, FAM162A, FAM168A, FANCM, FARP1, FARP2, FARS2, FASN, FAXDC2, FBN2, FBP1, FBXO17, FBXO31, FBXO45, FBXO5, FBXW7, FCER2, FCGR2B, FCHO2, FCN1, FCRL3, FDX2, FECH, FER, FERRY3, FETUB, FFAR3, FGB, FGD5, FGF1, FGF10, FGF12, FGF13, FGF14, FGF2, FGF6, FGF7, FGF8, FGFR1, FGFR2, FGFR3, FKBP1B, FKBP6, FLNA, FLNC, FLOT1, FLT1, FLT3, FLVCR1, FMN2, FN1, FOLR1, FOS, FOSB, FOXC1, FOXC2, FOXF1, FOXH1, FOXJ1, FOXM1, FOXN4, FOXO1, FOXO3, FOXP3, FPGS, FREM1, FRS2, FSHB, FSTL3, FUCA2, FXN, FXYD1, FYN, FZD2, FZD5, G6PD, GABARAPL2, GABRA2, GABRA4, GABRA6, GABRB2, GADD45B, GALC, GALNT1, GALR1, GAPDH, GAS6, GATA2, GATA3, GATA4, GBA1, GBP1, GBP5, GCDH, GCH1, GCHFR, GCK, GCNT3, GDF7, GDF9, GDNF, GEM, GHRL, GHSR, GIP, GJA5, GJB6, GJC2, GJD3, GJD4, GLE1, GLI2, GLI3, GLIPR2, GLMN, GLRA1, GLS, GLS2, GLUD1, GMFG, GNA13, GNAO1, GOLGA2, GOLGA7, GORAB, GOSR2, GOT2, GPAM, GPAT4, GPC1, GPC2, GPC3, GPC4, GPD1, GPER1, GPLD1, GPNMB, GPR183, GPR68, GPX1, GRAMD4, GRB10, GREM1, GRHL2, GRIA4, GRIK1, GRIN1, GRIN2A, GRIN2B, GRIN3A, GRIPAP1, GRK3, GRM6, GRM7, GRN, GRXCR1, GSC, GSDMD, GSG1L, GSN, GSTK1, GSTP1, GTF2F2, GTF2H2, GTF2H3, GTF2H5, GTPBP4, H1-0, H1-8, H3C4, H3C7, H3C8, H4C3, H4C9, HAAO, HABP4, HACD2, HAMP, HAP1, HAS1, HAUS1, HAUS5, HAX1, HBB, HCRT, HDAC10, HDAC2, HDAC4, HDAC7, HDLBP, HEG1, HELB, HERPUD1, HES1, HFE, HHEX, HHLA2, HIF1A, HINT1, HIPK2, HIRA, HK1, HK2, HLA-B, HLA-C, HLA-DPB1, HLA-F, HLA-G, HLX, HMG20B, HMGB1, HMGCR, HMGCS1, HMGN1, HMOX1, HNRNPA1L2, HNRNPU, HOGA1, HOMER1, HOXA7, HOXB13, HOXB4, HOXC11, HOXC13, HOXD11, HOXD8, HPGDS, HPS4, HPS5, HPX, HRG, HS3ST4, HS3ST5, HSD17B10, HSD17B2, HSF1, HSFY1, HSP90AA1, HSPA2, HSPA5, HSPB1, HTR1B, HTR2A, HTR2B, HTR6, HTT, HUS1B, HYOU1, ICAM1, ID1, ID2, IDH1, IDO1, IFI16, IFIH1, IFIT1, IFNA4, IFNA7, IFNB1, IFNG, IFT27, IFT52, IFT54, IFT88, IGF1, IGF2, IGF2BP2, IGFBP5, IGSF11, IGSF22, IHH, IHO1, IK, IKBKE, IKBKG, IL10, IL12B, IL12RB1, IL17F, IL18, IL19, IL1B, IL2, IL20, IL20RA, IL20RB, IL21, IL23A, IL2RA, IL3, IL33, IL33R, IL6R, IL6ST, IL7R, ILDR1, ILF3, ILK, IMPA2, ING4, INHA, INPP1, INS, INSIG2, INSM1, INSR, IQGAP2, IQGAP3, IRAK1, IRAK3, IRF3, IRS2, ISCA2, ITCH, ITGA2B, ITGA3, ITGAM, ITGAV, ITGB2, ITGB3, ITGB4, ITGB5, ITGB6, ITK, ITPKA, IYD, IZUMO1R, JAG1, JAGN1, JAK2, JDP2, JKAMP, JSRP1, JUP, KANK1, KAT2B, KCNA2, KCNA5, KCNB1, KCNC1, KCNE5, KCNIP2, KCNJ1, KCNJ11, KCNJ13, KCNJ2, KCNJ5, KCNJ8, KCNK2, KCTD7, KDM1A, KDM4A, KDM4C, KDR, KHDRBS1, KHDRBS2, KHK, KICS2, KIF13A, KIF14, KIF1A, KIF1C, KIF4A, KIF5B, KIT, KITLG, KLF2, KLF4, KLK5, KLKB1, KMO, KMT2E, KPNB1, KRAS, KRI1, KRT71, KRT78, KRT79, KSR2, LAMTOR2, LAMTOR5, LARP4, LARP4B, LATS2, LBP, LCE3C, LCK, LCP1, LDLR, LDLRAP1, LEF1, LEMD3, LEO1, LEP, LGALS13, LGALS3, LGALS9, LGR4, LHCGR, LHX4, LIF, LILRA4, LILRB2, LILRB4, LIMK1, LIN28A, LMNA, LMOD3, LMTK2, LMX1A, LMX1B, LNPEP, LPAR1, LPIN3, LPO, LRIG2, LRP1, LRP2, LRP5, LRP6, LRRC52, LRRC55, LRRK2, LRRTM2, LTF, LUC7L3, LUM, LYG2, LYN, LYST, LZTS1, M1AP, MACIR, MACROH2A1, MAD1L1, MAD2L2, MAEA, MAGEA2B, MAGI2, MAGOH, MALRD1, MALT1, MAP10, MAP1A, MAP1B, MAP1LC3B, MAP2K2, MAP2K4, MAP3K2, MAP3K20, MAP3K21, MAP3K4, MAP3K5, MAP3K7, MAP3K9, MAP4K4, MAP6D1, MAPK1, MAPK10, MAPK14, MAPK15, MAPK3, MAPK8, MAPK8IP1, MAPKAP1, MAPKAPK5, MAPKBP1, MAPRE1, MAPT, MARK2, MAS1, MAT1A, MAU2, MAVS, MBOAT1, MBP, MC1R, MCF2L2, MCMDC2, MDFIC, MDK, MDM2, MECP2, MED1, MEF2A, MEF2C, MEF2D, MEFV, MEGF8, MELTF, MEOX1, MEOX2, METTL23, METTL8, MGMT, MICAL3, MICB, MINDY4, MIOX, MIS18BP1, MKKS, MLLT11, MME, MMP14, MMP8, MORC1, MORC2, MORF4L1, MPHOSPH8, MPIG6B, MPP1, MREG, MRI1, MRNIP, MRPL21, MRPL30, MRPL42, MRPL52, MRPS16, MRPS28, MSL3, MSX1, MT-ND1, MT1M, MT3, MTAP, MTCL1, MTERF4, MTF2, MTHFR, MTMR2, MTOR, MTUS1, MUC5AC, MUC7, MVB12B, MYBPC3, MYC, MYH11, MYH6, MYL2, MYLK, MYO19, MYO1C, MYO1E, MYO3A, MYO3B, MYO5A, MYOC, MYOCD, MYOG, MYORG, MYRIP, MYSM1, N4BP2L2, NAB1, NACC2, NADK, NALF2, NAP1L2, NAP1L5, NBL1, NBN, NCAPG2, NCBP1, NCKAP1, NCKAP5, NCOA1, NCOA2, NCOA3, NCOA7, NDN, NDNF, NDRG4, NDST1, NDUFA9, NDUFB8, NECAB1, NECTIN1, NECTIN2, NEDD4L, NEFL, NEIL1, NELFA, NELFE, NEURL1, NEUROG1, NFATC2, NFATC3, NFE2, NFKB1, NFKBIA, NFKBIL1, NFYB, NGEF, NGF, NGFR, NIM1K, NIPBL, NISCH, NKX2-1, NKX2-5, NKX2-6, NKX6-1, NKX6-2, NLE1, NLGN1, NLGN2, NLRP3, NME4, NMNAT1, NMT1, NOB1, NOC2L, NOD1, NOG, NOS2, NOS3, NOTCH1, NOTCH4, NOX4, NOXO1, NPAP1, NPBWR1, NPHP3, NPLOC4, NPM1, NPPA, NPRL2, NQO1, NR1D1, NR5A2, NRARP, NRBP2, NRG1, NRG2, NRG3, NRL, NRP1, NRXN1, NSG2, NT5C3A, NTF3, NTF4, NTRK3, NTSR2, NUDT15, NUDT16, NUDT3, NUMA1, NUP155, NUP160, NUP188, NUP43, NUP62, NUP88, NUP93, NUPR1, NVL, NXNL1, NYAP1, OAZ1, OLFM4, ONECUT1, OPA1, OPHN1, OPRL1, OPRM1, OR11H6, OR4B1, OR4D2, OR51E2, OR5T1, ORM1, OS9, OSBPL5, OSBPL6, OSBPL8, OSBPL9, OSR1, OTC, OTOP1, OTP, OVOL1, OVOL2, OXSR1, OXTR, P2RX2, P2RX3, P2RX4, P2RX6, P2RX7, P2RY1, P2RY14, P2RY2, P4HA1, PABPC1, PADI4, PAFAH1B1, PAFAH1B2, PAIP2, PAIP2B, PAK3, PAK4, PANX3, PARK7, PARP1, PARP10, PATZ1, PAWR, PAX2, PAX5, PAX6, PAX7, PAX8, PAXIP1, PCDHB10, PCDHGA3, PCLO, PCM1, PCNA, PCSK7, PCSK9, PDCD10, PDCD4, PDE12, PDE1B, PDE4A, PDE5A, PDE7B, PDGFA, PDGFB, PDGFRA, PDGFRB, PDK2, PDK4, PDLIM5, PDPK1, PDPN, PDPR, PDSS1, PDZD7, PEBP1, PEMT, PENK, PEPD, PER2, PEX1, PEX13, PFN2, PGLYRP1, PGRMC2, PHB2, PHF1, PHLPP2, PHOX2A, PIAS3, PIAS4, PICALM, PID1, PIF1, PIGR, PIK3CD, PIK3CG, PIK3R1, PIK3R6, PIKFYVE, PIM2, PIM3, PINK1, PINX1, PIP4K2A, PIP4K2B, PIPOX, PITPNB, PKDREJ, PKHD1, PKP2, PLA2G10, PLA2G2A, PLA2G5, PLAAT1, PLB1, PLCB1, PLCE1, PLCG1, PLCG2, PLD6, PLEC, PLEK, PLEKHA1, PLG, PLK1, PLK3, PLK5, PLOD3, PLP1, PLSCR1, PLXNA3, PMAIP1, PMEL, PMEPA1, PML, PNP, PNPLA2, PNPLA3, PNPT1, PNRC2, POF1B, POLA2, POLD2, POLR2F, POLR2I, POLR2J, POLR3C, POLR3E, POPDC1, POR, POSTN, POU3F2, POU4F1, POU4F3, PPARA, PPARG, PPIAL4A, PPIAL4G, PPID, PPIE, PPM1A, PPP1R10, PPP1R2B, PPP1R3D, PPP1R3F, PPP2CA, PPP2R1A, PPP3CA, PPP3CB, PPP3CC, PPP4R2, PRAMEF27, PRDM1, PRDM9, PRDX2, PRDX3, PRDX4, PRDX6, PRIM1, PRKAA2, PRKACB, PRKAG2, PRKAR1A, PRKCD, PRKCQ, PRKCZ, PRKD2, PRKDC, PRLH, PRM3, PRMT1, PRMT5, PRMT7, PRNP, PROM1, PROX2, PRPF19, PRPS1, PRRT2, PRTN3, PRXL2C, PSEN1, PSENEN, PSMA1, PSMA2, PSMA3, PSMA4, PSMA8, PSMB11, PSMB2, PSMB4, PSMB7, PSMD14, PSME3, PSME4, PTAFR, PTCH1, PTEN, PTF1A, PTGER4, PTGES2, PTGES3, PTGS2, PTH, PTK2B, PTK7, PTPMT1, PTPN2, PTPN22, PTPN3, PTPRC, PTPRD, PTPRJ, PTPRT, PTX3, PYCARD, PYCR2, PYDC2, QDPR, RAB10, RAB13, RAB1A, RAB26, RAB29, RAB35, RAB3GAP1, RAB7A, RAB8A, RAB8B, RAB9B, RAC1, RAC2, RACK1, RAD18, RAD21, RAD54L, RALA, RAMP2, RANGRF, RAP1A, RAPGEF1, RAPGEF3, RARA, RARG, RASA3, RASA4, RASGRP1, RASGRP2, RASGRP4, RB1, RBFOX2, RBM14, RBM5, RBMY1B, RBP4, RBPJ, RC3H1, RDH10, RDH11, RDX, RELA, RELN, REM1, RETN, RFC4, RFC5, RGN, RGS2, RGS4, RGS9, RHEBL1, RHOA, RHOV, RHOXF1, RIDA, RIF1, RIGI, RILPL2, RIMS4, RIOK2, RIPK2, RIPPLY2, RNF112, RNF115, RNF139, RNF141, RNF207, RNF4, RNF5, RNF6, RNGTT, ROBO2, ROCK1, ROM1, RPA2, RPA3, RPE, RPE65, RPL17, RPL4, RPS3, RPS6, RPS6KA4, RPS6KB1, RPTN, RPTOR, RRM2, RSAD2, RSPH4A, RTN4, RTN4RL1, RUBCN, RUFY3, RUNX1, RXFP2, RXFP3, RYR2, S100A10, S100A12, S100A9, S100B, S1PR1, SAG, SAGE1, SALL3, SAMTOR, SCAP, SCARA5, SCARB2, SCD5, SCFD1, SCLT1, SCN3B, SCN4B, SCN5A, SCP2, SCP2D1, SCRIB, SCRT1, SDC4, SDHAF4, SDK1, SDK2, SDSL, SEC13, SEC22B, SEC23IP, SEC24B, SEH1L, SEL1L, SELE, SELENOK, SELENOM, SELENOS, SELENOT, SEMA3A, SEMA3C, SEMA4B, SEMA4D, SEMA4F, SEMA4G, SEMA6C, SEMA6D, SEMG2, SENP1, SERP1, SERPINB13, SERPINB3, SERPINB4, SESN1, SESN2, SETD2, SFN, SFRP1, SFRP2, SGIP1, SGO2, SGTA, SH2B2, SH2D1B, SH3KBP1, SHANK1, SHANK2, SHARPIN, SHISA6, SHISA7, SHLD1, SHROOM2, SIAH1, SIN3A, SIPA1L1, SIRPA, SIRT1, SIRT2, SIRT3, SIRT4, SIRT5, SIX1, SIX2, SLAMF1, SLC11A2, SLC17A3, SLC17A7, SLC1A1, SLC1A2, SLC25A12, SLC25A25, SLC25A5, SLC26A2, SLC26A3, SLC27A5, SLC29A4, SLC30A2, SLC30A9, SLC31A1, SLC35A4, SLC37A4, SLC38A3, SLC38A7, SLC39A6, SLC40A1, SLC44A4, SLC44A5, SLC46A1, SLC5A6, SLC5A8, SLC6A18, SLC6A3, SLC6A9, SLC7A11, SLC8A1, SLC9A1, SLC9A4, SLC9A6, SLCO2B1, SLFN13, SLIT3, SLITRK5, SMAD2, SMAD4, SMARCB1, SMCHD1, SMG1, SMG6, SMNDC1, SMO, SMPD2, SMPD3, SNAI1, SNAI2, SNCA, SOCS3, SOD1, SOD2, SOSTDC1, SOX1, SOX11, SOX4, SOX8, SOX9, SP100, SPAG5, SPAST, SPEF1, SPI1, SPIN1, SPINK1, SPINT2, SPO11, SPON1, SPOPL, SPP1, SPPL3, SPRY4, SPTBN2, SPTLC1, SRC, SRD5A1, SREBF1, SREBF2, SRF, SRPK3, SRSF5, SSBP3, SSC4D, SSH2, SSU72, ST8SIA1, ST8SIA5, STAB1, STAG1, STAG3, STAP1, STAR, STARD10, STAT1, STIM1, STK25, STK39, STK4, STMN1, STMN3, STN1, STX1A, STXBP1, STXBP2, STXBP4, SUCLG2, SULF1, SULT1A2, SUMF1, SUN1, SUN2, SUN3, SUN5, SUPT6H, SUV39H1, SUZ12, SWAP70, SYBU, SYF2, SYK, SYMPK, SYNPO, SYT10, SYT11, SYT13, SYT4, SYT6, TAB1, TACSTD2, TADA2B, TAF1C, TAF7, TAF9, TAF9B, TAGAP, TAL1, TAPT1, TARBP2, TAS2R7, TASOR, TATDN3, TBC1D12, TBC1D8, TBL1XR1, TBR1, TBX1, TBX2, TBX21, TBX3, TBX5, TCF15, TCF21, TCF7, TCF7L2, TCIRG1, TCN1, TDRD5, TDRD9, TENM4, TENT4A, TERF2, TERF2IP, TERT, TESK1, TEX15, TFAP2B, TFB2M, TFDP2, TFIP11, TFRC, TGFB1, TGFB2, TGFB3, TGFBR2, THBS1, THOC1, THOC2, THRA, THY1, TIAM1, TICAM1, TICAM2, TIMM17A, TIMM50, TIMM8B, TJP2, TK2, TLR2, TLR3, TLR6, TLR9, TMBIM6, TMED2, TMEM119, TMEM131L, TMEM150A, TMEM204, TMEM33, TMEM38A, TMIGD2, TMIGD3, TMOD3, TMSB15A, TMSB4X, TMTC4, TNC, TNF, TNFRSF18, TNFRSF1A, TNFRSF21, TNFRSF4, TNFSF10, TNFSF11, TNFSF13, TNFSF14, TNFSF4, TNIP1, TNKS2, TNNI3K, TNNT2, TNRC6B, TOMM7, TOP1MT, TOPORS, TOR1A, TP53, TP63, TP73, TPH2, TPM1, TPM3, TPO, TPPP, TRAF2, TRAK1, TRAM1L1, TRAPPC3, TRAPPC8, TRARG1, TRAT1, TRDN, TRERF1, TRIM13, TRIM24, TRIM27, TRIM28, TRIM32, TRIM38, TRIM68, TRIM69, TRIR, TRPC4AP, TRPC5, TRPV1, TRPV4, TRUB1, TSC1, TSPAN6, TTBK1, TTBK2, TTF1, TTN, TUBB, TUBB3, TUBB4B, TULP1, TUT1, TUT4, TUT7, TWF1, TXN, TXNIP, TXNRD2, TYMP, TYROBP, U2AF1L4, UBA52, UBAC2, UBB, UBC, UBD, UBE2B, UBE4B, UBR2, UCK1, UCN, UFD1, UFM1, UGT1A8, ULBP2, UNC13B, UNC5B, UPP2, USP14, USP16, USP17L2, USP20, USP8, VAMP5, VAMP7, VANGL2, VAPA, VARS2, VAT1, VDR, VEGFA, VEGFD, VIL1, VIP, VPS28, VPS33A, VPS36, VPS37A, VPS39, VPS45, VPS4A, VPS54, VSIG4, WARS2, WASHC2C, WASL, WDR1, WDR35, WDR5, WDR72, WDTC1, WFDC6, WFIKKN1, WFIKKN2, WHAMM, WHRN, WIPF3, WIZ, WNK2, WNK4, WNT1, WNT11, WNT3, WNT3A, WNT5A, WNT7A, WNT7B, WT1, XCL2, XIAP, XKR4, XKR8, XPO1, XPOT, XRCC6, YAP1, YBX1, YES1, YME1L1, YOD1, YWHAE, YWHAQ, YY1, ZAN, ZBTB1, ZBTB16, ZBTB20, ZBTB7B, ZC3H10, ZC3H3, ZC3H8, ZDHHC18, ZDHHC21, ZDHHC4, ZEB1, ZFP36L1, ZG16B, ZMPSTE24, ZNF268, ZNF385A
Column: bt-30-1-98-supple2.xlsx-GO_BP-SMARCB1

Paper: PMC8724844 (part 19 of 138)
